Source: Rummagene, which extracts columns of genes from supplementary tables. Genes are given as human symbols even where the study used another organism, and not in the table's order.

Genes (300): AAAS, AARS1, AARSD1, ABCF2, ACAD9, ACAT1, ACO2, ADAT2, ADISSP, ADSL, AFG3L2, AHCY, AIFM1, AIMP2, AKAP1, ALG1, ALG3, ALKBH2, ANAPC1, ANAPC5, ANKRD16, APEH, APEX1, APRT, ARMC6, ATAD3A, ATIC, ATP5F1B, ATP5F1D, ATP5MC1, BCKDHA, BCKDK, BCS1L, BOP1, BYSL, BZW2, C1QBP, CAD, CCT3, CCT4, CCT7, CHCHD10, CHCHD6, CHTF18, CLUH, CMSS1, COASY, COQ3, COQ8A, COQ9, COX15, CS, CYC1, DAP3, DAZAP1, DCTPP1, DDX19A, DDX41, DDX54, DECR2, DHODH, DHX33, DNAAF5, DNAJA3, DNAJC11, DNPH1, DPH1, DPH2, DUS1L, DUS2, EARS2, EBNA1BP2, ECI1, ECSIT, EEF2KMT, EFTUD2, EIF2B3, EIF3B, ELAC2, ENTR1, EPRS1, EXOSC2, EXOSC5, EXOSC7, FAHD2A, FAM216A, FARSA, FARSB, FASTKD4, FBL, FH, FKBP4, FOXRED1, FXN, GART, GATB, GCAT, GCDH, GCN1, GEMIN4, GEMIN5, GOT2, GPI, GSS, GTPBP3, HAGHL, HAUS7, HDHD5, HEATR1, HMBS, HMOX2, HSD17B8, HSP90AB1, HSPD1, IARS1, IDH3B, IFRD2, IMMT, IMP4, IMPDH2, IPO4, KARS1, KAT2A, KNOP1, LARS1, LAS1L, LONP1, LRPPRC, LSM4, MACROD1, MCCC2, MCRIP2, MDH2, MECR, MED24, METAP1D, METTL26, MIPEP, MLST8, MMS19, MRM3, MRPL12, MRPL2, MRPL24, MRPL28, MRPL37, MRPL38, MRPL4, MRPL58, MRPS18B, MRPS2, MRPS25, MRPS26, MRPS27, MRPS34, MRPS35, MRPS5, MRPS9, MRRF, MRTO4, MTFP1, MTHFD1, MYBBP1A, MYC, NAA10, NARS2, NAT10, NDUFA10, NDUFAB1, NDUFAF2, NDUFB10, NDUFS2, NDUFV1, NFS1, NHP2, NIT2, NLE1, NME1, NMRAL1, NOB1, NOC2L, NOC4L, NOLC1, NOP14, NOP16, NOP56, NPM3, NPRL3, NR2C2AP, NSMCE1, NTHL1, NUBP2, NUDC, NUP93, PA2G4, PAICS, PAM16, PARP1, PCCB, PDCD11, PDCD2L, PDHA1, PELP1, PES1, PFAS, PFKM, PHB1, PHB2, PMPCA, PNPO, POLD2, POLDIP2, POLR1B, POLR1E, POLR3E, POLR3K, POLRMT, PPAT, PRMT1, PRMT3, PRMT5, PRMT7, PRPF19, PTCD2, PTCD3, PTGES2, PUS1, PUS7, QTRT1, RABEPK, RAD23A, RBFA, RNPS1, RPAP1, RPS2, RPUSD4, RRP1, RRP9, RSAD1, RSL1D1, RUVBL1, RUVBL2, SAMM50, SARS2, SCARB1, SDHA, SF3B3, SFXN4, SHMT2, SIGMAR1, SLC25A10, SLC37A4, SMARCA4, SMYD5, SNRNP25, SNRPA, SRM, SSRP1, STOML2, STUB1, TARS2, TBL3, TELO2, TFAP4, THAP4, THOC6, THOP1, TIMM13, TIMM44, TIMM50, TMCO6, TMEM161A, TMEM177, TMEM186, TOMM40, TOP1MT, TRAF7, TRMT1, TRUB2, TSEN2, TSR1, TTC27, TTLL12, TUFM, TWNK, UQCC1, UQCC4, UQCRC1, UQCRC2, URB1, UTP4, VARS1, VARS2, WDR12, WDR18, WDR3, WDR4, WDR46, WDR74, XPO5
Column: Supplemental_Table_S1.xlsx-Foglio_1_-_CoExSearch-Unnamed_2
Caption: with 10% of the most 100 coexpressed genes encoding mitochondrial ribosomal proteins (highlighted in **Supplemental Table S1**)

Paper: PMC10547376
